Paper: PMC11191167
Gene lists read by software from the paper's tables and supplementary files (Rummagene). Names were converted to human gene symbols, whatever the organism studied; row order is not kept.

Column: 12979_2024_447_MOESM1_ESM.docx-0-Gene
Genes (9): BDNF, CASP1, GRIN2B, IL6, IRF7, NRGN, RALA, SNCA, SYP

Column: 12979_2024_447_MOESM2_ESM.xlsx-Annotations-Unnamed_25
Genes (752): ABCC3, ABCC8, ABL1, ADAMTS16, AGO4, AGT, AK1, AKT1, AKT2, ALDH1L1, AMBRA1, AMIGO2, ANAPC15, ANXA1, APC, APEX1, APOE, ARC, ARHGAP24, ARID1A, ASB2, ASH2L, ASPH, ATF3, ATG14, ATG3, ATG5, ATG7, ATG9A, ATM, ATP6V0E1, ATP6V1A, ATR, AXL, B3GNT5, BAD, BAG3, BAG4, BAK1, BARD1, BAX, BBC3, BCAS1, BCL10, BCL2, BCL2A1, BCL2L1, BCL2L11, BCL2L2, BDNF, BECN1, BID, BIK, BIN1, BIRC2, BIRC3, BIRC5, BLK, BLM, BLNK, BMI1, BNIP3, BNIP3L, BOK, BOLA2, BRAF, BRCA1, BRD2, BRD3, BRD4, BTK, C1QA, C1QB, C1QC, C3, C3AR1, C4A, C5AR1, C6, CABLES1, CALCOCO2, CALR, CAMK4, CASP1, CASP2, CASP3, CASP4, CASP6, CASP7, CASP8, CASP9, CASS4, CCL2, CCL3, CCL4, CCL5, CCL7, CCNG2, CCNI, CCR2, CCR5, CD109, CD14, CD163, CD19, CD209, CD24, CD244, CD300LF, CD33, CD36, CD3D, CD3E, CD3G, CD40, CD44, CD47, CD6, CD68, CD69, CD70, CD72, CD74, CD83, CD84, CD86, CD8A, CD8B, CDC25A, CDC7, CDK20, CDKN1A, CDKN1C, CEACAM3, CFLAR, CGAS, CH25H, CHEK1, CHEK2, CHN2, CHST8, CHUK, CIDEA, CIDEB, CKS1B, CLCF1, CLDN5, CLEC7A, CLIC4, CLN3, CLSTN1, CNN2, CNP, CNTNAP2, COA5, COL6A3, COTL1, COX5B, CP, CPA3, CREB1, CREBBP, CREM, CRIP1, CRYBA4, CSF1, CSF1R, CSF2RB, CSF3R, CSK, CST7, CTSE, CTSF, CTSS, CTSW, CX3CL1, CX3CR1, CXCL10, CXCL9, CYCS, CYP27A1, CYP7B1, CYTIP, DAB2, DAPK1, DDB2, DICER1, DLG1, DLG4, DLX1, DLX2, DNA2, DNMT1, DNMT3A, DNMT3B, DOCK1, DOCK2, DOT1L, DST, DUOXA1, DUSP7, E2F1, EED, EEF2K, EGFR, EGR1, EHMT2, EIF1, EMCN, EMP1, ENPP6, ENTPD2, EOMES, EP300, EPCAM, EPG5, EPSTI1, ERBB3, ERCC2, ESAM, ETS2, EXO1, EZH1, EZH2, F3, FA2H, FABP5, FADD, FANCC, FANCD2, FANCG, FAS, FASLG, FBLN5, FCER1G, FCGR1A, FCGR2B, FCGR3A, FCRLA, FCRLB, FDXR, FEN1, FGD2, FGF13, FGL2, FKBP5, FLT1, FOS, FOXP3, FPR1, FSCN1, FYN, GADD45A, GADD45G, GAL3ST1, GBA1, GBP2, GCLC, GDPD2, GJA1, GJB1, GNA15, GPR183, GPR34, GPR62, GPR84, GRAP, GRIA1, GRIA2, GRIA4, GRIN2A, GRIN2B, GRM2, GRM3, GRN, GSN, GSTM1, GZMA, GZMB, H1-3, H2AX, HAT1, HCAR2, HDAC1, HDAC2, HDAC4, HDAC6, HDC, HELLS, HIF1A, HILPDA, HIRA, HLA-E, HMGB1, HMOX1, HOMER1, HPGDS, HPRT1, HPS4, HRK, HSD11B1, HSPB1, HUS1, ICAM2, IFI30, IFIH1, IFITM2, IFITM3, IFNAR1, IFNAR2, IGF1, IGF1R, IGF2R, IGSF10, IGSF6, IKBKB, IKBKE, IKBKG, IL10RB, IL15RA, IL1A, IL1B, IL1R1, IL1R2, IL1RAP, IL1RN, IL21R, IL2RG, IL3, IL36R, IL3RA, IL6R, INPP5D, IQSEC1, IRAK1, IRAK2, IRAK3, IRAK4, IRF1, IRF2, IRF3, IRF4, IRF6, IRF7, IRF8, ISLR2, ITGA6, ITGA7, ITGAM, ITGAV, ITGAX, ITGB5, JAG1, JAM2, JARID2, JUN, KAT2A, KAT2B, KCND1, KCNJ10, KCNK13, KDM1A, KDM1B, KDM2A, KDM2B, KDM3A, KDM3B, KDM4A, KDM4B, KDM4C, KDM4D, KDM5A, KDM5B, KDM5C, KDM5D, KDM6A, KIF2C, KIR3DL1, KIR3DL2, KIT, KLRB1, KLRD1, KLRK1, KMT2A, KMT2C, LACC1, LAG3, LAIR1, LAMP1, LAMP2, LCN2, LDHA, LDLRAD3, LFNG, LGMN, LIG1, LILRB4, LINGO1, LMNA, LMNB1, LRG1, LRRC25, LRRC3, LSR, LST1, LTA, LTB, LTBR, LTC4S, LYN, MAFB, MAFF, MAG, MAL, MAN2B1, MAP1LC3A, MAP2K1, MAP2K4, MAP3K1, MAP3K14, MAPK10, MAPK12, MAPK14, MAPT, MARCO, MAVS, MBD2, MBD3, MCM2, MCM5, MCM6, MDC1, MDM2, MEF2C, MERTK, MFGE8, MGMT, MMP12, MMP14, MOBP, MOG, MPEG1, MPG, MR1, MRE11, MS4A1, MS4A2, MS4A4A, MSH2, MSN, MSR1, MVP, MYC, MYCT1, MYD88, MYORG, MYRF, NBN, NCAPH, NCF1, NCOR1, NCOR2, NCR1, NEFL, NFE2L2, NFKB1, NFKB2, NFKBIA, NFKBIE, NGF, NGFR, NINJ2, NKG7, NLGN1, NLGN2, NLRP3, NOD1, NOSTRIN, NPL, NPNT, NPTX1, NQO1, NRGN, NRM, NRP2, NTHL1, NWD1, OAS1, OGG1, OLFML3, OPALIN, OPTN, OSGIN1, OSMR, P2RX7, P2RY12, PACC1, PACSIN1, PADI2, PAK1, PARP1, PARP2, PCNA, PDPN, PECAM1, PEX14, PIK3CA, PIK3CB, PIK3CD, PIK3CG, PIK3R1, PIK3R2, PIK3R5, PILRA, PILRB, PINK1, PLA2G4A, PLA2G5, PLCG2, PLD1, PLD2, PLEKHB1, PLEKHM1, PLLP, PLP1, PLXDC2, PLXNB3, PMP22, PMS2, PNOC, POLE, PPFIA4, PPP3CA, PPP3CB, PPP3R1, PPP3R2, PRDX1, PRF1, PRKACA, PRKACB, PRKAR1A, PRKAR2A, PRKAR2B, PRKCE, PRKCQ, PRKDC, PROS1, PSEN2, PSMB8, PTEN, PTGER3, PTGER4, PTGS2, PTMS, PTPN6, PTPRC, PTTG1, PTX3, PYCARD, RAB6B, RAB7A, RAC1, RAC2, RAD1, RAD17, RAD50, RAD51, RAD51B, RAD51C, RAD9A, RAG1, RALA, RALB, RAPGEF3, RB1CC1, RBFOX3, RELA, RELB, RELN, RGL1, RHOA, RIGI, RIPK1, RIPK2, RNF8, RPA1, RPL28, RPL29, RPL36AL, RPL9, RPS10, RPS2, RPS21, RPS3, RPS9, RRM2, RSAD2, RTN4RL1, S100A10, S100B, S1PR3, S1PR4, S1PR5, SALL1, SELL, SERPINA3, SERPINE1, SERPINF1, SERPING1, SESN1, SESN2, SETD1A, SETD1B, SETD2, SETD7, SETDB1, SFTPD, SH2D1A, SHANK3, SIGLEC1, SIGLEC8, SIN3A, SIRT1, SLAMF8, SLAMF9, SLC10A6, SLC17A6, SLC17A7, SLC1A3, SLC2A1, SLC2A5, SLC44A1, SLC6A1, SLCO2B1, SLFN11, SMARCA4, SMARCA5, SMARCD1, SMC1A, SNCA, SOCS3, SOD2, SOX10, SOX4, SOX9, SPHK1, SPIB, SPINT1, SPP1, SQSTM1, SRGN, SRXN1, ST3GAL6, ST8SIA6, STAT1, STEAP4, STING1, STMN1, STX18, SUMO1, SUV39H1, SUV39H2, SUZ12, SYK, SYN2, SYP, TARBP2, TBC1D4, TBR1, TBX21, TCIRG1, TCL1A, TET1, TFG, TGFA, TGFB1, TGFBR1, TGM1, TGM2, TIE1, TIMELESS, TIMP1, TLE3, TLR2, TLR4, TLR7, TM4SF1, TMC7, TMCC3, TMEM100, TMEM119, TMEM144, TMEM204, TMEM278, TMEM37, TMEM64, TNF, TNFRSF10B, TNFRSF11B, TNFRSF12A, TNFRSF13C, TNFRSF17, TNFRSF1A, TNFRSF1B, TNFRSF25, TNFRSF4, TNFSF10, TNFSF12, TNFSF13B, TNFSF4, TNFSF8, TOP2A, TOPBP1, TP53, TP53BP2, TP73, TPD52, TPSB2, TRADD, TRAF1, TRAF2, TRAF3, TRAF6, TRAT1, TREM1, TREM2, TRIM47, TRPA1, TRPM4, TSPAN18, TTR, TUBB3, TUBB4A, TXNRD1, TYROBP, UGT8, ULK1, UNG, UTY, VAMP7, VAV1, VEGFA, VIM, VPS4A, VPS4B, WAS, WDR5, XCL1, XIAP, XRCC6, ZBP1, ZNF367
